Gene lists read by software from the paper's tables and supplementary files (Rummagene). Names were converted to human gene symbols, whatever the organism studied; row order is not kept.

Genes (6): NANOG, SOX2, CD44, BMI1, POU5F1, STAT3
Column: jcm-12-02753.nxml--IHC_Marker
Caption: CSC markers (c-MET, NANOG, OCT4, BMI, SOX2, STAT3, CD44) with clinicopathological features and outcomes (**Table 1**)  Study characteristicsc-METOCT4BMI1NANOGSTAT3SOX2CD44

Paper: PMC10144949
